Gene lists read by software from the paper's tables and supplementary files (Rummagene). Names were converted to human gene symbols, whatever the organism studied; row order is not kept.

Genes (19): CDC5L, DDX21, DDX50, HNRNPR, ILF3, LMNB1, LYAR, MATR3, NOP16, NUP93, PDIA3, RNPS1, RPL12, RRBP1, S100A16, SNU13, SUPT16H, UTP14A, UTP18
Column: 41419_2025_7963_MOESM3_ESM.xlsx-Sheet1-GENE_ID

Genes (1092): AAAS, AATF, ABCE1, ABCF1, ABT1, ACADVL, ACIN1, ACSL3, ACTA1, ACTG1, ACTL6A, ACTN1, ACTN4, ACTR2, ACTR3, ADAR, ADD1, ADNP, AFDN, AFG3L2, AGK, AHCTF1, AHNAK, AHNAK2, AIFM1, ALB, ALDH18A1, ALDH3A2, ALDOA, ALYREF, ANP32B, ANPEP, ANXA1, ANXA2, ANXA6, AP2A1, AP2M1, APEX1, API5, APOOL, AQR, ARID1A, ARID2, ARPC1B, ARPC2, ARPC3, ASPH, ATAD2, ATAD3A, ATP1A1, ATP2A2, ATP5F1A, ATP5F1B, ATP5F1C, ATP5PD, ATP5PO, ATRX, AURKB, BAZ1B, BCAP31, BCAS2, BCLAF1, BMS1, BOD1L1, BOP1, BPTF, BRD2, BRD3, BRD4, BRIX1, BUB3, BYSL, CALD1, CAND1, CANX, CAPRIN1, CAPZA1, CAPZB, CAV1, CAVIN1, CAVIN2, CAVIN3, CBX1, CBX3, CBX5, CBX8, CCAR1, CCAR2, CCDC47, CCDC86, CCNB1, CCT2, CCT3, CCT6A, CCT7, CCT8, CDC5L, CDC73, CDCA5, CDK1, CDK12, CDKN2AIP, CDYL, CEBPB, CEBPZ, CENPB, CENPV, CHAMP1, CHCHD3, CHD1, CHD4, CHD8, CHTOP, CIRBP, CKAP4, CKAP5, CKMT1A, CLTC, CMAS, CNOT1, CNOT12, COIL, COL17A1, COLGALT1, COPA, CORO1C, COX4I1, COX5A, COX5B, COX7A2L, COXFA4, CPNE3, CPSF1, CPSF2, CPSF3, CPSF4, CPSF6, CPSF7, CRNKL1, CRYBG1, CSDE1, CSNK1A1, CSTF1, CSTF2, CSTF2T, CSTF3, CTBP1, CTBP2, CTCF, CTNNA1, CTNNB1, CTNND1, CTSD, CTTN, CUL4B, CUX1, CWC15, CYB5R1, CYB5R3, CYC1, DBN1, DCAF13, DDB1, DDOST, DDX1, DDX10, DDX17, DDX18, DDX21, DDX23, DDX24, DDX27, DDX31, DDX39A, DDX39B, DDX3X, DDX42, DDX46, DDX47, DDX5, DDX50, DDX51, DDX52, DDX54, DDX56, DECR1, DEK, DHX15, DHX16, DHX37, DHX38, DHX9, DIDO1, DIMT1, DIS3, DKC1, DLD, DNAJA1, DNAJB1, DNAJC8, DNAJC9, DNM2, DNMT1, DNMT3A, DNTTIP2, DRG1, DSG1, DSG2, DSG3, DSP, DST, DYNC1H1, DYNC1I2, DYNC1LI1, EBNA1BP2, ECH1, ECI2, EDF1, EEF1A1, EEF1B2, EEF1G, EEF2, EFTUD2, EHD2, EHMT1, EIF2S1, EIF2S2, EIF2S3, EIF3A, EIF3CL, EIF3E, EIF3F, EIF3I, EIF4A1, EIF4A3, EIF4G1, EIF5B, EIF6, ELAVL1, EMC1, EMC2, EMC3, EMD, EMG1, EMSY, ENO1, EP400, EPHA2, EPPK1, EPS8, ERGIC1, ERH, ERLIN2, ERMP1, ESF1, EWSR1, EXOSC1, EXOSC10, EXOSC2, EXOSC4, EXOSC6, EXOSC7, EZR, FAF2, FAM120A, FBL, FDFT1, FEN1, FIP1L1, FKBP3, FLNA, FLNB, FN1, FTSJ3, FUBP1, FUBP3, FUS, FUT8, FYTTD1, G3BP1, GAPDH, GATA3, GATAD2A, GATAD2B, GCN1, GDF15, GFRA1, GHITM, GIPC1, GLG1, GNAI2, GNAS, GNB2, GNL2, GNL3, GNL3L, GRHL2, GRWD1, GSTK1, GTF2I, GTF3C1, GTF3C2, GTF3C3, GTF3C4, GTF3C5, GTPBP4, H1-0, H1-1, H1-10, H1-2, H1-3, H1-4, H1-5, H2AC11, H2AX, H2AZ2, H2BC15, H3C1, H4C1, HADHA, HADHB, HCFC1, HDAC1, HDAC2, HDLBP, HEATR1, HIP1, HK1, HMG20A, HMGA1, HMGB1, HMGB3, HMGN1, HMGN2, HNRNPA0, HNRNPA1, HNRNPA2B1, HNRNPA3, HNRNPAB, HNRNPC, HNRNPD, HNRNPDL, HNRNPF, HNRNPH1, HNRNPH2, HNRNPH3, HNRNPK, HNRNPL, HNRNPM, HNRNPR, HNRNPU, HNRNPUL1, HNRNPUL2, HP1BP3, HRNR, HSD17B4, HSP90AA1, HSP90AB1, HSPA1A, HSPA5, HSPA8, HSPA9, HSPB1, HSPD1, IGF2BP2, IK, IKBIP, ILF2, ILF3, ILK, IMMT, IMP4, INTS1, INTS4, IQGAP1, ITGA3, ITGA6, ITGB1, ITGB4, ITPR3, ITPRID2, JUNB, JUP, KANK2, KDM1A, KDM2A, KHDRBS1, KHSRP, KIF22, KIF4A, KIFC1, KNOP1, KPNA2, KPNB1, KRI1, KRR1, KRT1, KRT10, KRT14, KRT15, KRT16, KRT17, KRT18, KRT19, KRT2, KRT5, KRT6A, KRT6B, KRT7, KRT8, KRT80, KRT9, KTN1, LAD1, LAMA3, LAMB3, LAMC2, LARP7, LAS1L, LBR, LEMD2, LEMD3, LETM1, LIG3, LIMA1, LMAN2, LMNA, LMNB1, LMNB2, LMO7, LRP1B, LRP2, LRPPRC, LRRC59, LSG1, LUC7L2, LUC7L3, LUZP1, LYAR, MACF1, MACROH2A1, MACROH2A2, MAFF, MAK16, MANF, MAOA, MAP4, MAPRE1, MATR3, MAVS, MBD2, MBD3, MCM2, MCM3, MCM3AP, MCM4, MCM5, MCM6, MCM7, MDC1, MDH2, MDN1, MECP2, MED1, MED12, MED14, MED17, MED23, MIDEAS, MISP, MKI67, MLEC, MOGS, MORF4L1, MPG, MPHOSPH10, MPHOSPH6, MPRIP, MRE11, MRPL49, MRPS18B, MRPS22, MRRF, MRTO4, MSH2, MSH6, MT-CO2, MTA1, MTA2, MTCH1, MTCH2, MTDH, MTHFD1, MTHFD1L, MTREX, MTX1, MTX2, MYBBP1A, MYH10, MYH14, MYH9, MYL12A, MYO1B, MYO1C, MYO5C, MYOF, NACA, NAT10, NBN, NCBP1, NCBP2, NCOA5, NDC1, NDUFA7, NDUFA9, NDUFB8, NDUFB9, NDUFS1, NDUFS2, NDUFS3, NDUFS7, NDUFV1, NDUFV2, NFIC, NFIX, NFRKB, NHP2, NIFK, NIPBL, NKRF, NNT, NOC2L, NOC3L, NOC4L, NOL11, NOL6, NOL7, NOL8, NOLC1, NOM1, NONO, NOP10, NOP16, NOP2, NOP56, NOP58, NOTCH2, NPM1, NSA2, NSD1, NSD2, NSMCE2, NSMCE3, NSUN5, NT5E, NTHL1, NUCKS1, NUCLEOLIN, NUDT16L1, NUDT21, NUMA1, NUP107, NUP133, NUP153, NUP155, NUP160, NUP188, NUP205, NUP210, NUP214, NUP35, NUP37, NUP50, NUP54, NUP62, NUP85, NUP88, NUP93, NUP98, NXF1, OCIAD1, OGT, P4HA1, PA2G4, PABPC1, PABPN1, PAF1, PARN, PARP1, PBRM1, PCBP1, PCBP2, PCNA, PDAP1, PDCD11, PDIA3, PDIA6, PDLIM7, PDS5A, PDS5B, PELP1, PES1, PGAM5, PHB1, PHB2, PHF14, PHF3, PHIP, PICALM, PKM, PKP2, PKP3, PLEC, PLOD1, PLOD3, PLRG1, PML, PNN, PNPT1, POGZ, POLDIP3, POLR1A, POLR1C, POLR1E, POLR1F, POLR1G, POLR2A, POLR2B, POLR2C, POLR2E, POLR2H, POM121, POP1, PPAN, PPIB, PPIE, PPIG, PPIH, PPIL1, PPL, PPP1CA, PPP1CB, PPP1R10, PPP1R12A, PPP1R8, PPP2CA, PQBP1, PRCC, PRDX1, PRKDC, PRKRA, PRMT1, PRP4K, PRPF19, PRPF3, PRPF31, PRPF38A, PRPF4, PRPF40A, PRPF6, PRPF8, PSIP1, PSMA1, PSMA6, PSMB5, PSMC2, PSMC3, PSMD11, PSPC1, PTBP1, PTGES, PTGES2, PUF60, PUM3, PWP2, PYCR1, PYCR2, PYM1, RAB10, RAB13, RAB14, RAB2A, RAB5C, RAB7A, RAB8A, RAC1, RACGAP1, RACK1, RAD21, RAD50, RAE1, RAI1, RAI14, RALY, RAN, RANBP2, RANGAP1, RAP1A, RBBP7, RBFOX2, RBM10, RBM12B, RBM14, RBM15, RBM19, RBM22, RBM25, RBM28, RBM3, RBM34, RBM39, RBM4, RBM8A, RBMX, RCC1, RCC2, RCL1, RCOR1, RECQL, REXO4, RFC1, RFC2, RFC3, RFC4, RFC5, RIF1, RING1, RIOX1, RIOX2, RMND1, RNF40, RNPS1, RPF2, RPL10, RPL10A, RPL12, RPL13, RPL13A, RPL14, RPL15, RPL17, RPL18, RPL18A, RPL19, RPL21, RPL23, RPL23A, RPL24, RPL26, RPL27, RPL27A, RPL28, RPL3, RPL30, RPL31, RPL32, RPL35, RPL35A, RPL36, RPL4, RPL5, RPL6, RPL7, RPL7A, RPL7L1, RPL8, RPL9, RPLP0, RPN1, RPN2, RPP30, RPP38, RPRD1A, RPRD2, RPS10, RPS11, RPS12, RPS13, RPS14, RPS15, RPS15A, RPS16, RPS17, RPS18, RPS19, RPS2, RPS20, RPS24, RPS25, RPS26, RPS27, RPS28, RPS3, RPS3A, RPS4X, RPS5, RPS6, RPS7, RPS8, RPS9, RPSA, RRBP1, RRP1, RRP12, RRP15, RRP1B, RRP36, RRP7A, RRP8, RRP9, RRS1, RSF1, RSL1D1, RTCB, RTN4, RTRAF, RUVBL1, RUVBL2, RXRA, S100A10, S100A16, S100A8, S100A9, SACK1B, SACK1H, SAFB, SAFB2, SAMM50, SAP130, SAP18, SARNP, SART1, SBDS, SCAF11, SCRIB, SEC16A, SEC22B, SEC23B, SEC24C, SEH1L, SEPTIN11, SEPTIN2, SEPTIN7, SEPTIN9, SERBP1, SERPINA3, SERPINH1, SET, SETX, SF1, SF3A1, SF3A2, SF3A3, SF3B1, SF3B2, SF3B3, SF3B4, SF3B6, SFPQ, SFXN1, SHMT2, SIN3A, SKP1, SLC25A1, SLC25A10, SLC25A11, SLC25A13, SLC25A24, SLC25A3, SLC25A5, SLC25A6, SLC3A2, SLTM, SLX9, SMARCA2, SMARCA4, SMARCA5, SMARCB1, SMARCC1, SMARCC2, SMARCD2, SMARCE1, SMC1A, SMC3, SMC4, SMCHD1, SMNDC1, SMU1, SND1, SNRNP200, SNRNP40, SNRNP70, SNRPA, SNRPA1, SNRPB, SNRPB2, SNRPC, SNRPD1, SNRPD2, SNRPD3, SNRPE, SNRPF, SNRPG, SNU13, SNW1, SON, SPCS2, SPOUT1, SPTAN1, SPTBN1, SPTBN2, SQOR, SRCAP, SRFBP1, SRP68, SRP72, SRPRB, SRRM1, SRRM2, SRRT, SRSF1, SRSF10, SRSF3, SRSF5, SRSF6, SRSF7, SRSF9, SSBP1, SSR1, SSR4, SSRP1, STAG1, STAG2, STOM, STOML2, STRBP, SUB1, SUN1, SUN2, SUPT16H, SUPT5H, SUPT6H, SUPV3L1, SURF6, SVIL, SYMPK, SYNCRIP, SYNE2, SYTL2, TAF15, TAF4, TAF9, TAF9B, TARDBP, TASOR, TASOR2, TBL1XR1, TBL3, TCEA1, TCERG1, TCOF1, TECR, TEX10, TFAM, TFAP2A, TGFBI, THBS1, THOC1, THOC2, THOC6, THOC7, THRAP3, TIAL1, TJP1, TLN1, TMCO1, TMED9, TMEM214, TMEM43, TMPO, TNC, TOMM40, TOMM70, TOP1, TOP2A, TOP2B, TOR1AIP1, TOX4, TP53BP1, TPM1, TPR, TPX2, TRA2A, TRA2B, TRIM24, TRIM27, TRIM28, TRIM29, TRIM33, TRIP12, TRPS1, TRRAP, TSLIG3B, TSPYL5, TUBA1B, TUBB, TUFM, U2AF1, U2AF2, U2SURP, UACA, UBA52, UBTF, UHRF1, UHRF2, UNC45A, UPF1, UQCRB, UQCRC1, UQCRC2, UQCRFS1, UQCRQ, URB1, USP10, USP39, UTP11, UTP14A, UTP15, UTP18, UTP20, UTP23, UTP4, UTP6, UTRN, VAPA, VAPB, VASP, VCP, VDAC1, VDAC2, VDAC3, VIM, VRK1, WAPL, WBP11, WDR12, WDR18, WDR3, WDR33, WDR36, WDR43, WDR46, WDR5, WDR75, WDR82, WIZ, WTAP, XAB2, XPC, XPO1, XRCC1, XRCC5, XRCC6, XRN2, YBX1, YLPM1, YME1L1, YWHAB, YWHAE, YWHAG, YWHAH, YWHAQ, YWHAZ, YY1, ZC3H11A, ZC3H13, ZC3H14, ZC3H18, ZC3H4, ZC3HAV1, ZFHX3, ZFR, ZMAT2, ZMYM2, ZMYND8, ZNF185, ZNF207, ZNF318, ZNF326, ZNF512B, ZNF638, ZNF687
Column: 41419_2025_7963_MOESM7_ESM.xls-Samples_Report_for_10AT_CA_MCF7-Alternate_ID

Paper: PMC12373912
